Paper: PMC4927845
Source: Rummagene, which extracts columns of genes from supplementary tables. Genes are given as human symbols even where the study used another organism, and not in the table's order.

Column: blc-2-blc160053.nxml--Genes
Caption: associations with various clinical phenotypes in muscle-invasive bladder cancer or in other tumor types (**Table 5**)  DNA methylation markers in bladder cancer associated with progression or recurrence in NMIBCAPAF1CDH13CDKN2ADAPK1IGFBP3RASSF1ARASSF1A, CDH1, APC, TNFSR25, EDNRBRUNX3SYMPO2TBX2, TBX3, GATA2, ZIC4TBX4TIMP3
Genes (9): RASSF1, TIMP3, CDKN2A, CDH13, APAF1, DAPK1, TBX4, RUNX3, IGFBP3
